Paper: PMC9304246
Gene lists read by software from the paper's tables and supplementary files (Rummagene). Names were converted to human gene symbols, whatever the organism studied; row order is not kept.

Column: HEP-75-847-s013.docx-0-Metastasis-associated_genes_1938
Caption: for the Care and Use of Laboratory Animals. Additional methods are provided in the **Supporting Information**  Supplementary Material  Click here for additional data file
Genes (214): AAMP, ABCA2, ABCB1, ABCC5, ABCG2, ABI1, ABI2, ABL1, ABL2, ACE, ACE2, ACKR1, ACKR2, ACKR3, ACOT8, ACP5, ACTA2, ACTB, ACTL6A, ACTN4, ACTR2, ACTR3, ACVR1C, ADAM10, ADAM12, ADAM15, ADAM17, ADAM23, ADAM28, ADAM8, ADAM9, ADAMTS1, ADAMTS13, ADAMTS18, ADGRE5, ADGRF5, ADGRG1, ADGRL3, ADIPOQ, ADM, ADORA2B, ADRB2, AFAP1L1, AFAP1L2, AFDN, AFP, AGER, AGO1, AGO2, AGO4, AGR2, AGR3, AGT, AGTR1, AGTR2, AHR, AIFM1, AJUBA, AKAP12, AKR1C2, AKR1C3, AKT1, AKT2, AKT3, ALCAM, ALDH1A1, ALDH1A3, ALDH3A1, ALDH7A1, ALDOA, ALK, ALOX15, ALOX5, ALPL, ALPP, ALYREF, AMACR, AMBP, AMFR, AMOT, ANGPT1, ANGPT2, ANGPTL2, ANGPTL4, ANGPTL6, ANKRD12, ANO1, ANO9, ANOS1, ANTXR1, ANXA1, ANXA2, ANXA2R, ANXA3, ANXA4, ANXA7, APAF1, APBA2, APC, APEX1, API5, APMAP, APOBEC3G, APOM, AQP1, AQP3, AQP5, AQP8, AR, ARF6, ARG1, ARHGAP35, ARHGAP5, ARHGDIA, ARHGDIB, ARHGEF1, ARHGEF2, ARHGEF39, ARID1A, ARID4A, ARID4B, ARL2BP, ARL6IP5, ARMC8, ARNT, ARRB1, ARTN, ASAP1, ASCL2, ASPN, ASS1, ATAD2, ATF3, ATF4, ATG10, ATM, ATP11A, ATP2A3, ATP5F1B, ATP5IF1, ATP6V1C1, AURKA, AURKB, AUTS2, AXIN2, AXL, B2M, B3GAT1, B3GNT3, B3GNT7, B3GNT8, B4GALT1, B4GALT3, BAD, BAG1, BAG2, BAG3, BAIAP2, BAK1, BAP1, BAX, BAZ2A, BBC3, BCAM, BCAR1, BCAT1, BCL2, BCL2L1, BCL2L11, BCL2L12, BCL2L2, BCL9, BDKRB2, BDNF, BECN1, BGN, BIN1, BIRC2, BIRC3, BIRC5, BIRC7, BLACAT1, BMAL1, BMI1, BMP1, BMP2, BMP4, BMP5, BMP6, BMP7, BNIP3, BRAF, BRCA1, BRCA2, BRD7, BRMS1, BRS3, BSG, BST2, BTG1, C1QA, C1QBP, CA1, CA2, CA9, CACUL1, CACYBP, CADM1, CALCA, CALR, CALU, ILRUN, POPDC1, RTRAF

Column: HEP-75-847-s013.docx-0-Metastasis-associated_genes_1938_1
Caption: for the Care and Use of Laboratory Animals. Additional methods are provided in the **Supporting Information**  Supplementary Material  Click here for additional data file
Genes (214): CAMP, CANX, CAP1, CAPG, CAPNS1, CARD10, CARD9, CASP10, CASP3, CASP8, CASP9, CASS4, CAT, CAV1, CBL, CBLB, CBR1, CBR3, CBX4, CBX5, CBX7, CBX8, CCAR2, CCDC88A, CCDC88C, CCL1, CCL14, CCL18, CCL19, CCL2, CCL21, CCL22, CCL3, CCL5, CCL7, CCL8, CCN2, CCNA2, CCNB1, CCNB2, CCND1, CCND2, CCNG1, CCNG2, CCR1, CCR4, CCR5, CCR6, CCR7, CCR9, CD109, CD14, CD151, CD164, CD200, CD22, CD24, CD274, CD276, CD34, CD4, CD40, CD44, CD47, CD55, CD63, CD74, CD80, CD81, CD82, CD9, CDC42, CDC73, CDCA8, CDCP1, CDH1, CDH11, CDH12, CDH13, CDH17, CDH2, CDH3, CDK1, CDK4, CDK5RAP3, CDK8, CDKN1A, CDKN1B, CDKN2A, CDX2, CEACAM1, CEACAM3, CEACAM5, CEACAM6, CEBPA, CEBPB, CEMIP, CENPW, CERS2, CERS6, CETN1, CFL1, CFTR, CHAF1B, CHD1L, CHEK1, CHEK2, CHFR, CHGA, CHI3L1, CHRM3, CHRNA4, CHRNA7, CHUK, CITED1, CITED2, CKS1B, CLCA1, CLCA2, CLCN3, CLDN1, CLDN11, CLDN16, CLDN18, CLDN3, CLDN4, CLDN5, CLDN7, CLEC1B, CLEC2A, CLEC4G, CLEC4M, CLIC1, CLIC3, CLIC4, CLIP1, CLOCK, CLU, CMTM3, CNBP, CNDP1, CNR1, CNTN1, COL18A1, COL1A1, COL3A1, COL4A6, COPS3, CORO1C, CPE, CPEB2, CPEB4, CPNE3, CR1, CRABP2, CREB1, CREB3, CREB5, CREM, CRIM1, CRK, CRKL, CRMP1, CRNN, CRP, CRTC2, CRYAB, CSE1L, CSF1, CSNK1A1, CSNK2A1, CSNK2B, CSPG4, CST3, CST6, CSTA, CT45A1, CTAG1B, CTHRC1, CTLA4, CTNNA1, CTNNA3, CTNNAL1, CTNNB1, CTNND1, CTNND2, CTSB, CTSD, CTSH, CTSK, CTSL, CTSS, CTSZ, CTTN, CUL1, CUX1, CX3CR1, CXADR, CXCL1, CXCL10, CXCL12, CXCL14, CXCL2, CXCL3, CXCL6, CXCL8, CXCR1, CXCR2, CXCR3, CXCR4, CXCR5, CXCR6, CXXC4, MT-CO2

Column: HEP-75-847-s013.docx-0-Metastasis-associated_genes_1938_2
Caption: for the Care and Use of Laboratory Animals. Additional methods are provided in the **Supporting Information**  Supplementary Material  Click here for additional data file
Genes (215): CCN1, CYB5R3, CYCS, CYLD, CYP19A1, CYP1A1, CYP1B1, CYP2J2, CYP3A4, CYP3A5, DAB2, DAB2IP, DACH1, DACH2, DACT2, DAG1, DAPK1, DDA1, DDB2, DDIT3, DDR1, DDR2, DEFB103B, DEK, DEPDC1B, DEPTOR, DHFR, DIABLO, DIAPH1, DICER1, DIRAS1, DIRAS3, DIXDC1, DKK1, DKK3, DKK4, DLC1, DLEC1, DLL1, DLL4, DLX4, DNAJA3, DNAJB4, DNAJB6, DNM2, DNMT3A, DNMT3B, DOCK1, DOCK4, DPEP1, DPP4, DPPA2, DPYD, DPYSL3, DRG1, DROSHA, DSC3, DSG3, DUSP1, DUSP6, DVL2, E2F1, E2F3, EBAG9, ECE1, ECE2, ECM1, ECT2, EDN1, EDNRA, EDNRB, EFEMP1, EFNB1, EFNB2, EGF, EGFL7, EGFR, EGLN3, EGR1, EGR3, EHD2, EHMT2, EIF1AX, EIF3I, EIF4B, EIF4E, EIF4EBP1, EIF5A2, EIF6, ELAVL1, ELAVL4, ELF1, ELF5, ELK3, ELMO1, EMP1, EMP3, EMSY, ENAH, ENG, ENO1, ENO2, ENPP1, ENPP2, ENTPD1, EP300, EPAS1, EPB41L3, EPC1, EPCAM, EPHA1, EPHA10, EPHA2, EPHA4, EPHA7, EPHB1, EPHB2, EPHB3, EPHB4, EPO, EPOR, EPS8, EPSTI1, ERAP1, ERAS, ERBB2, ERBB3, ERBB4, ERCC1, EREG, ERG, ERP29, ESAM, ESM1, ESR1, ESR2, ESRP1, ETS1, ETS2, ETV1, ETV4, ETV7, EVI5, EVL, EYA2, EZH2, EZR, F11R, F2, F2R, F2RL1, F3, F7, FABP1, FABP3, FABP5, FADD, FAIM2, FAM120A, FAM3B, FANCD2, FAP, FAS, FASLG, FASN, FBLN5, FBN1, FBN2, FBXO11, FBXW7, FCGRT, FDFT1, FER, FERMT1, FERMT2, FERMT3, FGF1, FGF11, FGF19, FGF2, FGF8, FGFBP1, FGFR1, FGFR2, FGFR3, FGFR4, FGL2, FHIT, FHL2, FILIP1, FKBP5, FLI1, FLNA, FLOT1, FLOT2, FLT1, FLT4, FMNL2, FMNL3, FN1, FNDC3B, FOLH1, FOS, FOSB, FOSL1, FOXA2, FOXC1, FOXC2, FOXD3, FOXE1, FOXF2, FOXJ1, FOXJ2, FOXK1, RETREG2

Column: HEP-75-847-s013.docx-0-Metastasis-associated_genes_1938_3
Caption: for the Care and Use of Laboratory Animals. Additional methods are provided in the **Supporting Information**  Supplementary Material  Click here for additional data file
Genes (210): FOXL1, FOXM1, FOXN3, FOXO1, FOXO3, FOXO4, FOXP3, FOXQ1, FPR2, FRAT1, FSCN1, FSCN2, FST, FSTL1, FUBP1, FURIN, FUS, FXR1, FXYD3, FXYD5, FYN, FZD2, FZD7, G3BP1, G3BP2, G6PD, GAB1, GAB2, GABRA3, GADD45A, GAL3ST2, GALNT3, GAS1, GAS6, GATA3, GATA4, GATA6, GBP2, GCNT1, GCNT2, GDF15, GDF2, GDNF, GEMIN2, GFRA1, GGCT, GHITM, GHR, GHRL, GIT1, GJA1, GJB1, GJB2, GKN1, GKN2, GLG1, GLI1, GLI2, GLI3, GLRX3, GMNN, GNA12, GNA13, GNAI1, GNB3, GNPTG, GNRH2, GOLPH3, GPAT3, GPC3, GPC5, GPER1, GPI, GPNMB, GPR4, GPR68, GPR87, GPX1, GPX3, GRB2, GRB7, GRINA, GRM4, GRN, GSC, GSDMB, GSK3B, GSN, GSTM1, GSTM3, GSTP1, GSTT1, GUSB, GZMB, H2AX, H3-4, HAMP, HAS1, HAX1, HBEGF, HDAC1, HDAC10, HDAC2, HDAC4, HDGF, HES1, HEY1, HGF, HIC1, HIF1A, HIP1, HK1, HK2, HLA-E, HLA-G, HMGA1, HMGA2, HMGB1, HMMR, HMOX1, HNF1A, HNF4A, HNRNPA1, HNRNPAB, HNRNPD, HNRNPK, HNRNPM, HOMER1, HOPX, HOXA1, HOXA5, HOXA9, HOXB13, HOXB5, HOXB7, HOXB9, HOXC8, HOXD9, HP, HPN, HPSE, HPSE2, HRAS, HRC, HRG, HSF1, HSP90AA1, HSP90AB1, HSP90B1, HSPA4, HSPA5, HSPA9, HSPB1, HSPB2, HSPD1, HTATIP2, HTRA1, HTRA2, HTRA3, HTT, HVCN1, HYAL1, HYAL3, IBSP, ICAM1, ID1, ID2, ID3, IDH1, IDO1, IFIT2, IFITM1, IFNAR2, IFNG, IGF1, IGF1R, IGF2BP1, IGF2BP3, IGFBP1, IGFBP2, IGFBP3, IGFBP4, IGFBP5, IGFBP7, IGSF8, IHH, IKBKB, IKBKE, IL10, IL11, IL12A, IL13, IL13RA1, IL13RA2, IL17A, IL17RA, IL17RB, IL18, IL19, IL1A, IL1B, IL2, IL22, IL23A, IL24, IL2RG, IL32, IL33R, IL34, IL4

Column: HEP-75-847-s013.docx-0-Metastasis-associated_genes_1938_4
Caption: for the Care and Use of Laboratory Animals. Additional methods are provided in the **Supporting Information**  Supplementary Material  Click here for additional data file
Genes (210): BLTP2, CIP2A, CNMD, IL4R, IL5, IL6, IL7, IL7R, ILK, IMP3, ING1, ING4, ING5, INHBA, INHBC, INPP4B, INPPL1, INS, IQGAP1, IQSEC1, IRAK1, IRF7, IRS1, IRS2, IRX1, IRX2, ISG15, ITGA2, ITGA3, ITGA4, ITGA5, ITGA6, ITGAM, ITGAV, ITGB1, ITGB2, ITGB3, ITGB3BP, ITGB4, ITGB5, ITGB6, ITGB8, ITIH1, ITIH3, IVNS1ABP, JAG1, JAG2, JAK1, JAK2, JAM3, JDP2, JUN, JUP, KARS1, KAT5, KATNA1, KCNH1, KCNJ1, KCNMA1, KCNN4, KDM1A, KDM3A, KDM4B, KDM4C, KDM5A, KDM6B, KDR, KEAP1, KHDRBS1, KIF14, KIF2C, KIF3C, KIR2DL4, KISS1, KISS1R, KIT, KITLG, KL, KLF17, KLF2, KLF4, KLF5, KLF6, KLF8, KLK13, KLK3, KLK4, KLK6, KLK7, KLK8, KMT5A, KNG1, KRAS, KRT14, KRT17, KRT18, KRT19, KRT20, KRT34, KRT5, KRT6A, KRT7, KRT75, KRT8, L1CAM, LAMA5, LAMB3, LAMC2, LAMP3, LAMTOR1, LAP3, LAPTM4B, LARGE1, LARGE2, LARP7, LASP1, LAT, LATS2, LCN2, LCP1, LDHA, LEF1, LEP, LEPR, LGALS1, LGALS2, LGALS3, LGALS3BP, LGALS8, LGALS9, LGI1, LGI4, LGR4, LGR5, LHCGR, LIF, LIFR, LIMA1, LIMK1, LIMK2, LIMS1, LIN28A, LIN28B, LIPH, LLGL1, LLGL2, LMCD1, LMNA, LOX, LOXL2, LOXL4, LPAR1, LPAR2, LRG1, LRP5, LRP6, LRRC26, LRRFIP1, LTB4R2, LTBP1, LYN, LYNX1, LYPD3, LYVE1, LZTS1, MACC1, MACROD1, MAEL, MAF, MAGEA3, MAGEA9, MAGEC1, MAGEC2, MAGED1, MAL, MAML1, MAOA, MAP1LC3A, MAP1LC3B, MAP2, MAP2K4, MAP2K7, MAP3K1, MAP3K11, MAP3K7, MAP7D3, MAPK1, MAPK12, MAPK13, MAPK14, MAPK3, MAPK7, MAPK8, MAPK9, MAPKAP1, MARCKS, MARK2, MASP2, MBD1, MBD2, MBNL1, MCAM, MCF2, MCL1, MCTS1, MDC1, MDK, MDM2, MECP2, MED19

Column: HEP-75-847-s013.docx-0-Metastasis-associated_genes_1938_5
Caption: for the Care and Use of Laboratory Animals. Additional methods are provided in the **Supporting Information**  Supplementary Material  Click here for additional data file
Genes (212): MED23, MET, METAP2, MFAP3L, MGAT3, MGAT5, MGMT, MIA, MIA3, MICA, MIEN1, MIF, MITF, MKI67, MLANA, MLF2, MLH1, MME, MMP1, MMP10, MMP11, MMP12, MMP13, MMP14, MMP15, MMP16, MMP17, MMP2, MMP21, MMP26, MMP28, MMP3, MMP7, MMP8, MMP9, MMS19, MOB1A, MPL, MPP3, MPZL1, MRC2, MRPL44, MRTFA, MSH2, MSI1, MSLN, MSN, MSR1, MSRA, MST1, MST1R, MTA1, MTA2, MTA3, MTAP, MTBP, MTDH, MTHFR, MTNR1A, MTOR, MTSS1, MUC1, MUC13, MUC16, MUC2, MUC20, MUC4, MUC5AC, MUC6, MUCL1, MX1, MXD1, MYB, MYC, MYCN, MYD88, MYH9, MYO10, MYO1B, MYO5A, MYO9B, MYOD1, MZF1, NAA10, NAB2, NAMPT, NANOG, NAT1, NBN, NCOA2, NCOA3, NCOA4, NCOR2, NCR3LG1, NDC80, NDRG1, NDRG2, NDUFA13, NDUFB9, NEDD4, NEDD4L, NEDD9, NES, NET1, NEU1, NF2, NFATC1, NFATC2, NFE2L2, NFIB, NFKB1, NFKB2, NGF, NGFR, NISCH, NKX2-1, NKX3-1, NLRP1, NLRP3, NME1, NME1-NME2, NME2, NME3, NME9, NMU, NOB1, NOD2, NOG, NOL3, NOS2, NOS3, NOTCH1, NOTCH3, NOX1, NPEPPS, NPPA, NR1H4, NR2C2, NR2E3, NR2F2, NR4A1, NR4A2, NRAS, NRF1, NRG1, NRP1, NRP2, NT5E, NTN1, NTRK1, NTRK2, NTRK3, NUAK1, NUCB2, NUCKS1, NUCLEOLIN, NUDCD1, NUPR1, OCIAD1, OCLN, ODAM, ODC1, OGA, OGG1, OGT, OLR1, ONECUT1, OPCML, OPRM1, ORAI1, ORM2, OSBPL5, OSM, OTUB1, P2RY2, P4HA2, PAG1, PAK1, PAK4, PAK5, PALLD, PAQR3, PARD3, PARD6A, PARK7, PARP1, PARVA, PARVB, PAX2, PAX3, PAX4, PAX5, PAX7, PAX8, PBX3, PBXIP1, PCBP1, PCDH10, PCDH9, PCMT1, PCNA, PCSK9, PDCD1, PDCD4, PDCD6IP, PDGFB, PDGFRA, PDGFRB, PDIA3, PDLIM1, PDLIM7, PDPN

Column: HEP-75-847-s013.docx-0-Metastasis-associated_genes_1938_6
Caption: for the Care and Use of Laboratory Animals. Additional methods are provided in the **Supporting Information**  Supplementary Material  Click here for additional data file
Genes (215): COP1, PEAK1, PEBP1, PEBP4, PECAM1, PELP1, PER1, PFN1, PGF, PGK1, PGR, PHB1, PIAS1, PIEZO1, PIGR, PIK3CA, PIK3CG, PIK3R1, PIK3R2, PIM1, PIN1, PINX1, PIP, PIP4K2A, PITPNM1, PITPNM3, PITX1, PITX2, PIWIL1, PIWIL2, PIWIL4, PKD1, PKM, PKP3, PLA1A, PLA2G10, PLA2G2A, PLA2G3, PLAAT3, PLAAT4, PLAGL1, PLAU, PLAUR, PLCE1, PLD1, PLD2, PLEC, PLG, PLK1, PLK4, PLOD2, PLPP5, PLS3, PLXDC1, PLXNB1, PLXND1, PMEL, PML, PMP22, PODXL, POMC, POSTN, POU5F1, PPA1, PPARD, PPARG, PPARGC1A, PPIA, PPIAL4E, PPM1D, PPP1R13L, PPP1R9B, PPP2CA, PPP3CA, PPT1, PRAF2, PRAME, PRDM2, PRDX1, PRDX2, PRDX4, PRDX6, PREP, PREX1, PREX2, PRKAA1, PRKCA, PRKCE, PRKCG, PRKCI, PRKCZ, PRKD1, PRKD2, PRKD3, PRKDC, PRL, PRLR, PRMT1, PRMT7, PRNP, PROC, PROM1, PROX1, PRRX1, PRSS3, PRSS8, PSAP, PSCA, PSMA7, PSMD10, PSME2, PSME3, PTAFR, PTCH1, PTEN, PTGER1, PTGER3, PTGES, PTGIS, PTGS1, PTGS2, PTH1R, PTHLH, PTK2, PTK2B, PTK6, PTK7, PTP4A1, PTP4A2, PTP4A3, PTPN1, PTPN11, PTPN13, PTPN2, PTPN3, PTPN6, PTPRD, PTPRR, PTTG1, PTX3, PXN, RAB11FIP4, RAB1A, RAB1B, RAB22A, RAB23, RAB25, RAB27B, RAB37, RAB3D, RAB40B, RAB5A, RABEP1, RABGEF1, RAC1, RAC2, RAC3, RACGAP1, RACK1, RAD21, RAD51, RADIL, RAF1, RAG2, RALA, RALB, RALBP1, RALGAPA2, RALGDS, RAN, RAP1A, RAP1B, RAPGEF3, RARB, RARG, RASA1, RASAL2, RASSF1, RASSF10, RASSF2, RASSF5, RB1, RBBP8, RBM5, RCN1, RDX, RECK, RECQL, REG4, RELA, RELB, RERG, RET, RETN, RETNLB, RGS16, RGS2, RGS5, RHOA, RHOB, RHOC, RICTOR, RIOK3, RLN1, RLN2, RNASE1, RNF111, RNF180, RNF41, RNH1, ROBO1, ROCK1, ROCK2, ROR1, RPL39

Column: HEP-75-847-s013.docx-0-Metastasis-associated_genes_1938_7
Caption: for the Care and Use of Laboratory Animals. Additional methods are provided in the **Supporting Information**  Supplementary Material  Click here for additional data file
Genes (212): CAVIN2, CRIPTO, RPS27, RPS6KA3, RPS6KB1, RPSA, RRAS2, RRM1, RRP1B, RSF1, RTKN, RUNX2, RUNX3, RXRA, S100A10, S100A11, S100A14, S100A2, S100A4, S100A6, S100A7, S100A8, S100A9, S100B, S100P, S1PR1, SAA1, SAE1, SALL4, SAMD9, SATB1, SATB2, SCARA3, SCARB2, SCGB2A1, SCGB2A2, SCGB3A1, SCGN, SCN1B, SCRN1, SCUBE2, SDC1, SDC2, SDC4, SDCBP, SDHB, SDR9C7, SELE, SELP, SELPLG, SEMA3E, SEMA3F, SEMA4B, SEMA4C, SEMA4D, SEMA5A, SEMA6B, SENP1, SENP3, SERBP1, SERPINA5, SERPINB3, SERPINB4, SERPINB5, SERPIND1, SERPINE1, SERPINE2, SERPINF1, SESN2, SET, SETD1A, SETD2, SETDB1, SFN, SFRP1, SFRP2, SFTPA1, SGK1, SH2B1, SHC1, SHH, SIAH1, SIK1, SIRT1, SIRT6, SIRT7, SIX1, SKIL, SKP2, SLC16A4, SLC1A5, SLC2A1, SLC2A3, SLC39A4, SLC39A6, SLC3A2, SLC9A1, SLIT2, SLITRK3, SLPI, SMAD1, SMAD2, SMAD3, SMAD4, SMAD6, SMAD7, SMARCA4, SMARCB1, SMARCC1, SMARCE1, SMO, SMPD3, SMURF1, SMURF2, SMYD3, SNAI1, SNAI2, SNCG, SND1, SOCS1, SOCS3, SOD2, SOD3, SOX12, SOX17, SOX2, SOX4, SOX8, SOX9, SP1, SP3, SPAG9, SPARC, SPDEF, SPHK1, SPINK1, SPINT1, SPINT2, SPN, SPOCK1, SPON2, SPP1, SPRR2B, SQLE, SRA1, SRC, SRF, SRGN, SRPK1, SRR, SRXN1, SS18, SSR4, SSTR2, SSTR4, SSX2IP, ST14, ST3GAL1, ST6GAL1, ST6GALNAC2, ST8SIA1, STARD13, STAT1, STAT3, STAT5A, STAT5B, STAT6, STC1, STC2, STIM1, STK11, STMN1, STOML2, STUB1, STX2, STX6, STYK1, SULF2, SUV39H1, SUZ12, SYK, SYNJ2, SYNPO2, SYTL1, SYTL2, TAC1, TACC3, TACR1, TACSTD2, TAGLN, TAP1, TBK1, TBL1XR1, TBX2, TBX21, TBX3, TBXAS1, TBXT, TCF12, TCF3, TCF7L2, TEK, TERT, TES, TET1, TET2, TFAP4, TFCP2, TFF1, TFF2, TFF3, TFPI2

Column: HEP-75-847-s013.docx-0-Metastasis-associated_genes_1938_8
Caption: for the Care and Use of Laboratory Animals. Additional methods are provided in the **Supporting Information**  Supplementary Material  Click here for additional data file
Genes (208): CCN4, CCN5, CCN6, TG, TGFA, TGFB1, TGFB2, TGFBI, TGFBR1, TGFBR2, TGFBR3, TGIF2, TGM2, THBS1, THBS2, THPO, THRB, THY1, TIAM1, TIMP1, TIMP2, TIMP3, TIPE2, TJP1, TLR2, TLR3, TLR4, TLR9, TM4SF1, TM4SF5, TMBIM1, TMBIM4, TMBIM6, TMEM100, TMEM207, TMEM88, TMEM8B, TMEM97, TMPRSS2, TMPRSS4, TMSB15A, TMSB4X, TNC, TNF, TNFAIP1, TNFAIP2, TNFAIP3, TNFAIP8, TNFRSF10A, TNFRSF10B, TNFRSF11A, TNFRSF11B, TNFRSF12A, TNFRSF1A, TNFRSF1B, TNFRSF25, TNFRSF4, TNFRSF6B, TNFSF11, TNFSF12, TNFSF13, TNK2, TNN, TNS1, TNS2, TNS3, TNS4, TOP2A, TP53, TP63, TP73, TPBG, TPD52, TPM1, TPM2, TPM3, TPP1, TPST1, TPX2, TRAF4, TRAF6, TRAP1, TRIM16, TRIM25, TRIM28, TRIM29, TRIM32, TRIM33, TRIP10, TRIT1, TRPC1, TRPM7, TRPS1, TRPV6, TSC2, TSG101, TSLP, TSPAN12, TSPAN2, TSPAN7, TSPAN8, TTC36, TTC9, TTF2, TUBB4B, TUSC3, TWIST1, TWIST2, TXN, TXNDC12, TXNIP, TYK2, TYMP, TYMS, TYR, TYRP1, UBA2, UBD, UBE2C, UBE2I, UBE2N, UBE2V1, UCHL1, UCP2, UGCG, UGT2B15, UGT2B17, UHRF1, UIMC1, ULK1, UMPS, UNC45A, UNC5B, UPF1, UPP1, USP14, USP22, USP28, UTRN, VANGL1, VASH1, VASP, VAV2, VAV3, VCAM1, VCAN, VCP, VDR, VEGFA, VEGFB, VEGFC, VEGFD, VEZT, VIM, VLDLR, VMP1, VSNL1, VTCN1, VWCE, WASF1, WASF2, WASF3, WASL, WFDC2, WIF1, WLS, WNT1, WNT11, WNT2B, WNT3A, WNT5A, WNT7B, WRAP53, WSB1, WT1, WWOX, WWP1, WWTR1, XAGE1B, XCR1, XIAP, XRCC1, XRCC2, XRCC5, YAP1, YBX1, YES1, YWHAE, YWHAG, YWHAZ, YY1, ZBTB16, ZBTB20, ZBTB33, ZBTB7A, ZDHHC2, ZEB1, ZEB2, ZFHX3, ZFP36, ZFX, ZHX2, ZNF148, ZNF217, ZNF350, ZNF382, ZNF592, ZNF703

Column: HEP-75-847-s013.docx-1-A1CF
Caption: for the Care and Use of Laboratory Animals. Additional methods are provided in the **Supporting Information**  Supplementary Material  Click here for additional data file
Genes (47): ACIN1, ANKHD1, ARL6IP4, BARD1, BCAS2, BUB3, BUD13, BUD31, CCAR1, CDK12, CELF1, CELF2, CELF3, CELF4, CELF5, CELF6, CIRBP, CLK2, CLK3, CLK4, CLNS1A, CLP1, CNOT4, CPEB1, CPEB2, CPEB3, CPEB4, CPSF1, CPSF2, CPSF3, CPSF7, CSTF1, CSTF2, CSTF3, CTNNBL1, DBR1, DDX1, DDX17, DDX20, DDX23, DDX3X, DDX3Y, DDX41, DDX42, PAXBP1, SRRT, YBX3

Column: HEP-75-847-s013.docx-1-DDx48
Caption: for the Care and Use of Laboratory Animals. Additional methods are provided in the **Supporting Information**  Supplementary Material  Click here for additional data file
Genes (48): CFAP20, DEK, DHX32, EEF1A1, EIF2S2, EIF3A, EIF4A3, ENOX1, EWSR1, FRG1, FXR1, FXR2, G3BP1, G3BP2, GEMIN4, GEMIN6, GEMIN7, GRSF1, HNRNPA1L2, HNRNPA3, HNRNPAB, HNRNPCL1, HNRNPD, HNRNPDL, HNRNPF, HNRNPH1, HNRNPH2, HNRNPH3, HNRNPK, HNRNPLL, HNRNPM, HNRNPUL1, HNRNPUL2, HSPA1B, HSPA5, HSPA8, IGF2BP1, IGF2BP2, IK, ILF2, ILF3, INTS6, ISY1, IVNS1ABP, LGALS3, LIN28A, LSM10, VIRMA

Column: HEP-75-847-s013.docx-1-LSM11
Caption: for the Care and Use of Laboratory Animals. Additional methods are provided in the **Supporting Information**  Supplementary Material  Click here for additional data file
Genes (50): LUC7L, MAGOHB, MBNL2, MBNL3, MELK, MFAP1, MOV10, MSI2, MYEF2, NAA38, NCBP1, NOL3, PABPC3, PABPC4, PABPC5, PAPOLA, PCBP4, PCF11, PHF5A, PNN, POLR2A, POLR2B, POLR2C, POLR2D, POLR2E, POLR2F, POLR2G, POLR2H, POLR2I, POLR2J, POLR2K, POLR2L, PPAN, PPIG, PPIL2, PPP1R8, PPP4R2, PPRC1, PRMT7, PRPF38A, PRPF38B, PRPF39, PSEN1, PSKH1, RAB43, RBFOX1, RBFOX3, RBM11, RBM20, WDR83

Column: HEP-75-847-s013.docx-1-RBM24
Caption: for the Care and Use of Laboratory Animals. Additional methods are provided in the **Supporting Information**  Supplementary Material  Click here for additional data file
Genes (48): NELFE, PNISR, PTBP3, RBM38, RBM41, RBM42, RBM45, RBM46, RBM47, RBM6, RBM7, RBMS3, RBMXL1, RBMXL2, RBMY1A1, RBMY1B, RBMY1D, RBMY1E, RBMY1F, RBMY1J, RNPS1, RPS13, RSRC1, SAMD4A, SCAF1, SCAF11, SCAF4, SCNM1, SF3B4, SF3B5, SFSWAP, SMC1A, SMU1, SNRNP25, SNRNP27, SNRNP35, SNRNP40, SNRNP48, SNRNP70, SNRPE, SNRPG, SNUPN, SON, SPEN, SREK1IP1, SRSF10, SUGP1, SUGP2

Column: HEP-75-847-s013.docx-1-SR140
Caption: for the Care and Use of Laboratory Animals. Additional methods are provided in the **Supporting Information**  Supplementary Material  Click here for additional data file
Genes (49): SNRNP40, SRP54, SRRM3, SRRM4, SRSF1, SRSF10, SRSF11, SRSF12, SRSF2, SRSF3, SRSF4, SRSF5, SRSF6, SRSF7, SRSF8, SRSF9, SSB, STRAP, TAF15, TGS1, THOC2, THOC3, THOC6, TNPO1, TNPO3, TOP1MT, TOPORS, TRPT1, TSEN2, TSEN34, TSEN54, TTF2, TUT1, TXNL4B, UBL5, UPF1, UPF2, UPF3A, UPF3B, WAC, WBP4, WDR25, WDR77, YBX2, YTHDC1, ZC3H10, ZC3H14, ZCCHC8, ZMAT5

Column: HEP-75-847-s013.docx-1-ZNF638
Caption: for the Care and Use of Laboratory Animals. Additional methods are provided in the **Supporting Information**  Supplementary Material  Click here for additional data file
Genes (49): AQR, C1QBP, CD2BP2, CDC40, CDC5L, CELF1, CELF2, CELF4, CLK1, CRNKL1, CWC15, DAZAP1, DDX39A, DDX46, DDX5, DHX15, DHX16, DHX35, DHX38, DHX8, DHX9, DNAJC8, EFTUD2, ELAVL1, ELAVL2, ELAVL3, ELAVL4, ESRP1, ESRP2, ESS2, FMR1, FUS, GEMIN5, GEMIN8, HNRNPA0, HNRNPA1, HNRNPA2B1, HNRNPA3, HNRNPC, HNRNPD, HNRNPF, HNRNPH1, HNRNPH2, HNRNPH3, HNRNPK, LUC7L3, RBFOX1, SNRNP200, SRSF10

Column: HEP-75-847-s013.docx-1-HNRNPL
Caption: for the Care and Use of Laboratory Animals. Additional methods are provided in the **Supporting Information**  Supplementary Material  Click here for additional data file
Genes (50): HNRNPDL, HNRNPLL, HNRNPM, HNRNPR, HNRNPU, HNRNPUL1, IGF2BP3, KHDRBS1, KHDRBS2, KHDRBS3, KHSRP, LSM1, LSM2, LSM3, LSM4, LSM5, LSM6, LSM7, LSM8, MAGOH, MATR3, MBNL1, MSI1, NCBP2, NONO, NOVA1, NOVA2, NUDT21, PABPC1, PABPN1, PCBP1, PCBP2, PCBP3, PLRG1, PPIE, PPIH, PPIL1, PPIL3, PPM1G, PPWD1, PRP4K, PRPF18, PRPF19, PRPF3, PRPF31, PRPF4, PRPF40A, PRPF40B, PRPF6, SNU13

Column: HEP-75-847-s013.docx-1-PRPF8
Caption: for the Care and Use of Laboratory Animals. Additional methods are provided in the **Supporting Information**  Supplementary Material  Click here for additional data file
Genes (49): CLASRP, MTREX, PSIP1, PTBP1, PTBP2, PUF60, QKI, RALY, RBFOX2, RBM10, RBM15, RBM15B, RBM17, RBM22, RBM23, RBM25, RBM28, RBM3, RBM39, RBM4, RBM4B, RBM5, RBM8A, RBMS1, RBMX, SART1, SART3, SF1, SF3A1, SF3A2, SF3A3, SF3B1, SF3B2, SF3B3, SF3B6, SFPQ, SLU7, SMNDC1, SREK1, SRSF1, SRSF11, SRSF2, SRSF3, SRSF4, SRSF5, SRSF6, SRSF7, SRSF9, TRA2B

Column: HEP-75-847-s013.docx-1-SNRNP70
Caption: for the Care and Use of Laboratory Animals. Additional methods are provided in the **Supporting Information**  Supplementary Material  Click here for additional data file
Genes (42): ALYREF, CELF3, SNRPA, SNRPA1, SNRPB, SNRPB2, SNRPC, SNRPD1, SNRPD2, SNRPD3, SNRPF, SNRPN, SNW1, SRPK1, SRPK2, SRPK3, SRRM1, SRRM2, SYF2, SYNCRIP, TARDBP, TCERG1, TFIP11, THOC1, TIA1, TIAL1, TRA2A, TRA2B, TXNL4A, U2AF1, U2AF1L4, U2AF2, USP39, WBP11, WT1, WTAP, XAB2, YBX1, ZCRB1, ZNF207, ZRANB2, ZRSR2
